Paper: PMC11748133
Source: Rummagene, which extracts columns of genes from supplementary tables. Genes are given as human symbols even where the study used another organism, and not in the table's order.

Column: pbae034.nxml-Table_2-Gene
Genes (10): RET, FGFR2, NF1, ERBB2, BRCA2, ESR1, EGFR, PIK3CA, ATM, MET
